Gene lists read by software from the paper's tables and supplementary files (Rummagene). Names were converted to human gene symbols, whatever the organism studied; row order is not kept.

Genes (7): CCKBR, CXCR4, GLP1R, GRPR, NPY1R, NTSR1, TACR1
Column: v1.xml-Table_1-Receptor

Paper: PMC5235994
